Paper: PMC6822577
Gene lists read by software from the paper's tables and supplementary files (Rummagene). Names were converted to human gene symbols, whatever the organism studied; row order is not kept.

Column: bsr-39-bsr20191357.nxml--Gene
Caption: GAPDH served as an internal control for other genes. All primers are listed in **Table 1**  Primers for real-time quantification PCRmiR-151a-3pP53TIMP-1MMP-2MMP-9U6GAPDH
Genes (5): GAPDH, MMP2, MMP9, TIMP1, TP53
